Gene lists read by software from the paper's tables and supplementary files (Rummagene). Names were converted to human gene symbols, whatever the organism studied; row order is not kept.

Genes (59): ABLIM2, ANK1, ARL10, ATP2B2, ATP5MK, AVL9, B9D1, CACNG8, CCDC61, CCPG1, CHLSN, CHPF2, CHRM2, COL27A1, COPZ1, COPZ2, DGCR8, EML2, FADS1, FAM114A1, FBXL18, FBXL7, FOCAD, GIPR, GPC1, GRID1, GRM8, HDAC4, KIAA0930, KLF7, MAP2K4, MCM7, MEST, MYH7B, MYO1E, NSRP1, OSBP2, PDE2A, PDHX, PPARGC1B, PPIL2, PYROXD2, RCL1, RNF130, SDCCAG8, SEC24B, SH3TC2, SLIT3, STRN3, TANGO2, TENM4, TMEM245, TPM3, TRPM3, UGT8, WWP2, XKR6, ZNRF2, ZRANB2
Column: 43587_2024_778_MOESM2_ESM.xlsx-S9-Supplementary_Table_9_Results_of_colocalization_between_miR-QTLs_and_host_gene_eQTLs_for_106_miRNA-host_gene_pairs; 43587_2024_778_MOESM2_ESM.xlsx-S9-Unnamed_1

Genes (38): ABLIM2, ANK1, ARL10, ATP2B2, ATP5MK, AVL9, CACNG8, COPZ1, EML2, FAM114A1, FBXL18, FOCAD, GIPR, GPC1, GRID1, GRM8, HDAC4, KIAA0930, KLHL3, MAP2K4, MYH7B, MYO1E, OSBP2, PDE2A, PDHX, PPIL2, PYROXD2, RCL1, STRN3, TANGO2, TENM4, TMEM245, TPM3, TRPM3, UGT8, VMP1, WWP2, XKR6
Column: 43587_2024_778_MOESM2_ESM.xlsx-S10-Supplementary_Table_10_Results_of_colocalization_between_miR-QTLs_and_host_gene_pQTLs_for_52_miRNA-host_gene_pairs; 43587_2024_778_MOESM2_ESM.xlsx-S10-Unnamed_1

Genes (10): AARS1, CEP41, CLSTN3, CWF19L2, FAM117B, LYPLA2, NUAK1, PPFIA3, RASGRF1, TANGO2
Column: 43587_2024_778_MOESM2_ESM.xlsx-S11-Supplementary_Table_11_miR-QTLs_that_are_also_pQTLs_at_FDR_5_for_predicted_target_genes_of_their_respective_miRNAs; 43587_2024_778_MOESM2_ESM.xlsx-S11-Unnamed_1

Genes (16): AARS1, CEP41, CLSTN3, COMT, CWF19L2, DNM3, FAS, KALRN, LYPLA2, PDHX, PPFIA3, RASGRF1, RNH1, TANGO2, TUBA1A, WARS1
Column: 43587_2024_778_MOESM2_ESM.xlsx-S12-Unnamed_3; 43587_2024_778_MOESM2_ESM.xlsx-S12-Unnamed_4

Genes (5): EDEM2, EFNA3, FADS1, GGT7, TMEM258
Column: 43587_2024_778_MOESM2_ESM.xlsx-S17-Unnamed_6

Paper: PMC11839474
